Paper: PMC7502062
Gene lists read by software from the paper's tables and supplementary files (Rummagene). Names were converted to human gene symbols, whatever the organism studied; row order is not kept.

Column: 204_2020_Article_2835.nxml--Transcription_factor
Caption: gene expression using the same experimental setting and PHH donor pool (Wolters et al. 20**1**)  Predicted TFs underlying persistent gene expression changes upon prolonged VPA exposurePAX3PGRPOU2F1PROX1SP1TCF7L1TFAP2ATP63WT1
Genes (8): E2F3 EOMES BCL6 ETV4 EBF1 CEBPA CEBPB GFI1

Column: 204_2020_Article_2835.nxml--Unnamed_1
Genes (9): TP63 TCF7L1 TFAP2A WT1 PAX3 POU2F1 SP1 PGR PROX1
